Paper: PMC8725798
Gene lists read by software from the paper's tables and supplementary files (Rummagene). Names were converted to human gene symbols, whatever the organism studied; row order is not kept.

Column: Table1.XLSX-Sheet1-ABCF1
Caption: Click here for additional data file
Genes (391): PTPN7, ITGAE, KLF2, IKZF2, JCHAIN, HERC6, IL6, TCF7, CD69, BCL2, TOP2A, TNFAIP8, CCNB2, STAT3, IL2RA, HLA-DPA1, CSF2RB, IL21, PDCD1LG2, LCN2, KRT5, IFI6, OAS1, CBLB, CD37, CX3CL1, TNFSF18, TAP1, G6PD, CXCL8, OAS2, CTAG2, LMNA, VCAM1, NECTIN2, CD2, RPS6, TYROBP, POLR2A, EIF2AK2, MAPK14, GZMA, HGF, KIR2DL3, HLA-E, CIITA, IFIT3, CTAG1B, PSMB9, CXCL1, TNFSF4, MKI67, IL7R, CEACAM8, HLA-DRB1, CCL4, ID2, PTPN11, CD6, RIGI, IRF9, MADCAM1, CD3D, IKZF1, PTK7, VTCN1, HLA-DPB1, CD226, PRF1, IL3RA, STAT4, BRCA2, ISG20, SIT1, CD14, IFI44L, IGSF6, BST2, GNLY, IL10, CD27, SRGN, SLAMF8, CCL5, HLA-F, CD274, IL1A, DGAT2, CCR2, CD1C, CYBB, SKAP2, HLA-B, TWIST1, PGF, CXCR3, HLA-DQB2, TNFRSF9, GUSB, IFIT1, LCK, NCF1, CDKN2A, LILRB2, C1QA, CTLA4, PTPRCAP, LAMP3, ITK, NT5E, MIF, PDCD1, TLR9, MAGEA12, CD79B, IRF1, CD83, ITGB7, TNFRSF17, ID3, TNFSF14, S100A9, FCER1G, IL10RA, CCR6, TLR7, CD28, CCL17, CCR4, TNFRSF14, GAGE10, CCL3, CCL21, ENTPD1, MAD2L1, RB1, HLA-DOA, IKZF4, ZBTB46, TNF, CD22, TNFRSF18, IL15, NOTCH3, AXL, CD53, SAMHD1, IL1B, IL12B, EBI3, IDO1, SNAI1, TBP, CD19, CCL22, CCL20, IL2RG, MAGEA3, GADD45GIP1, CDKN3, CD52, IL23A, ITGA1, MMP9, NFATC1, TNFSF13B, GZMH, HIF1A, IKZF3, CMKLR1, FCGR1A, CD3E, MRC1, CCL2, IFNB1, CD70, LRG1, HLA-A, EGR2, IL2, BUB1, SH2D1A, GAGE13, CD247, IFI35, LRP1, BRCA1, MELK, BATF, CD160, CXCL10, CD80, RORC, IL18, XAGE1B, IRF4, PCLAF, HLA-DQA1, MLANA, CDK1, IFNA17, GBP1, TLR8, IFNG, ITGAX, IL7, TFRC, LY9, DMBT1, SDHA, PMEL, IL17A, GATA3, CD86, CD47, CD44, TBX21, CD163, CD38, KIR2DL1, IFITM2, KRT7, KIR2DL2, BTLA, TARP, ITGB2, TAGAP, CIMAP2, KLRD1, BCL6, STAT5A, CXCL13, IL4, VSIR, HLA-DQA2, BCL2L11, CRTAM, ITGB1, CD8A, LST1, ALOX15B, CD63, HMBS, CXCL9, HLA-DMA, STAT1, CD40, HLA-DRA, ITGAM, FOXM1, TNFRSF4, CXCL11, KREMEN1, CD33, EGFR, VEGFA, PRDM1, CD276, TRIM29, EFNA4, LILRB1, FCGR3B, CCR5, GAGE12J, MX1, FCGR3A, ICOS, TP63, KLRK1, CD4, NCR1, EOMES, GRAP2, IL22, EGR3, SLAMF7, CD8B, TNFSF9, CCL18, KLRG1, NCR3, SH2D1B, LAPTM5, LAMP1, FUT4, FASLG, GPR18, PTPN6, ADGRE5, CD74, MAGEA1, CEACAM1, TGFB1, FYB1, IL2RB, CLEC4C, NKG7, PTPRC, CXCR6, ISG15, HLA-DOB, MAPK1, CD48, LYZ, MYC, IFIH1, CD68, CD40LG, PYGL, HLA-DMB, TUBB, NTN3, MS4A1, NRP1, HLA-C, IFI27, CCR7, AIF1, ITGAL, CX3CR1, CTSS, PIK3CD, KLRF1, ZEB1, CD3G, TNFSF10, SELL, IFIT2, CORO1A, IRS1, PTGS2, IFITM1, ICAM1, TIGIT, MMP2, S100A8, PIK3CA, NOS2, IL12A, PVR, CA4, SSX2, CD79A, MAGEC2, PTEN, IGF1R, ZAP70, CD1D, AKT1, FOXO1, SNAI2, IL13, MPO, ARG1, TDO2, CXCR5, FOXP3, HAVCR2, HLA-G, CSF1R, LAG3, FCGR2B, FCRLA, STAT6, OAS3, C1QB, GZMK, JAML, CXCR2, IL17F, IDO2, MAGEA4, PECAM1, KLRB1, NFKBIA, GZMB, ADORA2A, CD244, FAS, NCAM1, M6PR, B3GAT1, POU2AF1, CD209, MAGEA10, CXCR4, MTOR, ICOSLG, TLR3, CCR1, BAGE

Column: Table3.XLSX-Sheet1-id
Caption: Click here for additional data file
Genes (36): DGAT2, ABCF1, CXCR2, S100A9, CXCL8, JAML, GAGE13, HLA-DMA, MAGEA4, IL7, LCN2, STAT4, HERC6, MPO, TNFSF9, MAGEA1, FCGR3B, CD80, FOXM1, VTCN1, HLA-B, CD68, SNAI2, KRT7, KIR2DL1, S100A8, MMP2, FCGR3A, PCLAF, BRCA2, PTPRCAP, CDKN3, FCGR1A, TNFSF4, HLA-DRB1, CMKLR1
